Gene lists read by software from the paper's tables and supplementary files (Rummagene). Names were converted to human gene symbols, whatever the organism studied; row order is not kept.

Genes (90): AAK1, ABL1, AKT1, AKT2, ALK, ATM, ATR, AURKA, AURKB, BCKDK, BCR, CAMK2A, CAMK2D, CAMK2G, CDK1, CDK2, CDK5, CDK9, CDKL5, CHEK1, CHEK2, CILK1, CSNK1A1, CSNK1D, CSNK2A1, DAPK1, DYRK1A, DYRK2, EEF2K, FYN, GRK2, GRK3, GRK4, GSK3A, GSK3B, GTF2F1, INSR, JAK3, MAP2K1, MAP2K4, MAP2K7, MAP3K8, MAPK1, MAPK11, MAPK12, MAPK13, MAPK14, MAPK3, MAPK7, MAPKAPK2, MARK2, MELK, MKNK1, MOS, MTOR, NEK6, NUAK1, PAK1, PAK3, PAK6, PDPK1, PIK3CD, PLK2, PRKAA1, PRKAA2, PRKACA, PRKCA, PRKCD, PRKCE, PRKCG, PRKCI, PRKCQ, PRKCZ, PRKD1, PRKDC, PRKG2, ROCK1, RPS6KB1, SGK1, SMG1, SRC, SRPK1, STK38, STK4, TNIK, TRPM7, UHMK1, ULK1, ULK3, VRK1
Column: 41467_2019_11661_MOESM7_ESM.xlsx-4e-Kinases; 41467_2019_11661_MOESM9_ESM.xlsx-4b-c-Kinases
Caption: 3b, c, Supplementary Data 1 and 2, leading to 67 functional modules (Supplementary Data **4a, b**)  Supplementary Data 4

Genes (41): AKT1, ATM, ATR, AURKB, CAMK2A, CAMK2D, CDK2, CDK5, CHEK1, CHEK2, CSNK1D, DYRK2, EEF2K, FYN, GSK3A, MAP2K1, MAP2K4, MAP2K7, MAP3K8, MAPK11, MAPK13, MAPK3, MAPK7, NUAK1, PAK1, PAK3, PRKAA1, PRKAA2, PRKACA, PRKCA, PRKCE, PRKCG, PRKCI, PRKCZ, PRKDC, PRKG2, RPS6KB1, SGK1, SRC, UHMK1, ULK1
Column: 41467_2019_11661_MOESM9_ESM.xlsx-4a-Kinase
Caption: are included in this published article and its supplementary files. Source data underlying Figs. **1b, d**  Source Data

Genes (23): BCL3, BCLAF1, BRCA1, CEBPB, E2F4, EP300, GTF2B, GTF2F1, IRF3, JUN, JUND, KAT2A, MYC, NFKB1, RAD21, REST, SIN3A, SMARCB1, STAT2, TAF1, TAF7, TBP, ZBTB33
Column: 41467_2019_11661_MOESM9_ESM.xlsx-Fig_5-Unnamed_1
Caption: are included in this published article and its supplementary files. Source data underlying Figs. **1b, d**  Source Data

Paper: PMC6697699
